Paper: PMC6267610
Gene lists read by software from the paper's tables and supplementary files (Rummagene). Names were converted to human gene symbols, whatever the organism studied; row order is not kept.

Column: ijerph-15-02340.nxml--Sampling_Site
Caption: August 2017. The locations of the sampling sites are shown in Figure 1 and **Table 1**  Information of the sediment samples, total organic carbon (TOC) content and the concentrations of HBCD (ng/g dw)S1S2S3S4S5S6S7S8S9S10S11S12S13S14S15S16S17S18S19S20S21S22S23S24S25S26S27S28S29S30S31S32S33S34
Genes (19): FAU, HTR1E, PSMD1, RPS13, RPS15, RPS16, RPS17, RPS18, RPS19, RPS20, RPS21, RPS23, RPS24, RPS25, RPS26, RPS27, RPS28, RPS29, RPS5
